Paper: PMC8832722
Gene lists read by software from the paper's tables and supplementary files (Rummagene). Names were converted to human gene symbols, whatever the organism studied; row order is not kept.

Column: 12943_2022_1507_MOESM1_ESM.docx-1-Target_Gene
Caption: We analyzed approximately **1**  Additional file 1: Supplementary Figure 1. Study design for the identification and validation of the circulating miRNA panel for ESCC detection. Supplementary Figure 2. 18-miRNAs can distinguish between tumor and normal tissues. Supplementary Figure 3. In silico validation for 18-miRNA panel and Silhouette analysis. Supplemental Figure 4. miRNA regulatory network analysis and functional analysis of miRNA target genes. Supplemental Figure 5. Tissue validation for initial miRNA candidates. Supplemental Figure 6. Selection of circulating miRNAs in the serum biomarker prioritization cohort. Supplementary Figure 7. The robustness of the miRNA-classifier in training and validation cohorts. Supplemental Figure 8. Confusion matrices analysis for validation cohort 2. Supplemental Figure 9. Specificity analysis for the 8-miRNA panel on multiple cancer types. Supplemental Figure 10. The robustness of the miRNA-classifier in the prospectively collected cohorts. Supplemental Figure 11. Specificity analysis for the 8-miRNA panel and individual miRNAs. Supplemental Figure 12. Confusion matrices analysis for the Beijing-2 prospective cohort. Supplemental Table 1. Characteristics of in silico discovery sets. Supplemental Table 2. miRNA–mRNA interactions in the regulatory network. Supplemental Table 3. Functional analysis of miRNA target genes identified 31 significantly enriched signaling pathways and Hallmark gene sets (BH-adjusted p-value < 0.05). Supplemental Table 4. miRNA panel selection and logistic regression model in serum biomarker prioritization and training phases. Supplemental Table 5. Prediction of serum 8-miR panel and serum SCC-Ag for the differential diagnosis of ESCC from healthy participants in serum training and serum validation cohorts. Supplemental Table 6. Comparison of the performance of the circulating miRNA signature against SCC-Ag, CEA, CA72–4, and CYFRA21-1 for non-invasive detection of ESCC across all stages in randomized prospective serum cohorts. Supplemental Table 7. Benchmark the performance of the circulating miRNA signature against SCC-Ag and CEA for non-invasive detection of stage I ESCC in randomized prospective serum cohorts. Supplemental Table 8. Univariate and multivariate analyses of the circulating miRNA signature with SCC-Ag, CEA, CA72–4, and CYFRA21-1 for non-invasive detection of ESCC across all stages in randomized prospective serum cohorts. Supplemental Table 9. Univariate and multivariate analyses of the circulating miRNA signature with SCC-Ag and CEA for non-invasive detection of stage I ESCC in randomized prospective serum cohorts. Supplemental Table 10. Results of cost-effectiveness analysis for non-invasive screening for Chinese men in China (> 40 years old). Supplemental Table 11. Base-case values in cost-effectiveness modeling
Genes (390): CEP55, ASB11, S100A9, FSTL4, PAX9, RNASEH2A, PDGFD, ARL4C, E2F2, CNFN, CTSE, RYR2, PLP1, H3C10, HPGD, GPR155, RUNX3, SEMA3E, ADAM28, SRL, TOX, RSPO1, FGB, CHRFAM7A, KCNB1, TUBB3, TGFBR3, ITGB8, CCL3, AUNIP, LY6K, FGF9, ATP8A1, ATP1A2, PYGL, SEMA4G, TACSTD2, CDT1, PLK1, KRT6B, STMN1, HEPHL1, SVOP, KIF2C, SYNPR, EN2, NMUR1, STIL, KBTBD12, IYD, PPFIA4, TYMS, ERVMER34-1, GRIK3, H2AC18, PPP1R9A, NOX4, WNT5A, APLP1, ATP1B3, WNT10A, SOX11, HRG, NOL4, PTGIS, ZMAT1, SHH, HOXC11, POU6F2, FANCA, MFAP2, APOH, FOXE1, CDC20, HMGB3, CDH13, CENPF, LIFR, TDRD1, MMP13, HOXC6, PLEKHA6, ZNF365, HOXA10, ADH1B, UBE2C, IL20RB, OLR1, PCDHAC2, DSPP, XRCC2, ITGA8, GINS1, FAM107A, CFTR, TRIP13, SERPINH1, TREM1, TM4SF5, CD109, NOTCH3, HNF1B, GMPR, EPHA5, H2BC26, GPR156, STC2, SLC9A3, GP2, RAD51, MUC13, TP63, CCNF, PCLAF, TGFBI, LDHD, ADAMTS2, RRM2, HMGA2, FADS1, SYBU, KRT6C, TMPRSS11A, MKI67, OTX2, PGPEP1, TXNIP, CXCL10, ECT2, HYAL1, BCL11B, FSCN1, ZNF385A, SLC5A12, RNF128, PRKN, H2BC11, F2, ADCY6, GINS4, KCNA7, ASF1B, ANGPTL3, CDHR1, WNT3, MFSD2A, DNAH17, STS, SLC2A12, GCNT3, LY6H, TGFB1, MYRF, CAB39L, S100A7A, RIMS4, ATP7B, SLC2A4, CCNA2, SCD, DLX4, HHIP, IFFO2, INHBA, NMRK2, DDAH1, MAD2L1, G6PC1, FAM171A2, LMNB1, BNIP5, H2AC17, TMEM196, ZNF493, GATM, DEPDC1, SLC43A1, SEC14L6, LOX, CLDN1, ANKRD40CL, MYBL2, GRK7, RAD51AP1, FOXM1, ARL4D, GATA6, ANG, GRIN2B, CLMB, SCUBE1, ADORA2B, LRRC31, TFRC, CCNB1, PKMYT1, NR2F2, MMP9, MYZAP, DMRT2, SERPINB5, FRMD6, WNT2, MCM4, CDK5R1, PPARG, IL31RA, PARD6G, GLI3, JAG2, GCNT1, CABP4, SYT4, PRUNE2, SBSN, BASP1, HOXC8, THRB, PTCHD1, VSNL1, FADS2, WT1, CHST1, CXCL8, NKX3-2, FMOD, GRIA4, ADGRG2, ST6GALNAC1, SLC7A5, KNL1, PTTG1, RAB37, PLLP, RPH3AL, KPNA2, GPD1, CLDN7, COL5A2, MMP14, GJA1, TENT5C, CENPM, ACER2, JCHAIN, PBOV1, KCTD14, PMAIP1, KIF23, TOP2A, NCAPG, TRIM63, DNMT3B, SYT14, RASSF6, OTX1, MELK, SAMD5, TWIST1, NR1I2, PRC1, HMMR, CIDEC, PDK4, NETO2, H1-4, HASPIN, A1CF, KRT80, CYP2C19, FGF11, UBE2S, DGKD, BRIP1, FJX1, CKAP2, ZYG11A, ANKS4B, CDCA2, KIF20A, ZIC5, KIAA1549L, QRFPR, WNT7B, NEGR1, KCNJ3, TMT1A, XKR7, TROAP, TUSC3, PKDCC, MUC17, SPP1, LONRF2, ATOH8, EGF, E2F7, TRIM36, CILP2, MMP3, SPHK1, CNDP1, CHEK1, CDCA5, TMEM100, NTN4, SCN7A, NEXMIF, SNTG1, BIRC5, ALDH1A1, PLCE1, WNT3A, HES7, FBXL13, APOBEC4, MGAT4A, ZNF185, ORC6, CFHR3, ADAD2, PPARGC1A, POLQ, GBP6, CCL26, GTSE1, DPF1, CPA4, H3C2, COL1A2, AURKB, CADM2, ARRB1, PRR11, ADAMTSL1, ZIC2, B3GNT5, MUC1, LONRF3, CLSPN, JADE1, NCAPH, TMEM45A, ART4, PRRX1, SLC2A1, ABCC12, ARTN, FZD6, HOXD11, KIF14, NEUROD1, TLCD4, MICB, PDE4C, AURKA, PPP1R14C, ASPA, ADGRF4, CDH3, CLDN16, IL1A, TNIP3, GPER1, PRLR, GJB7, CYSTM1, FAM174B, FAT2, SH2D5, SLC4A4, SNAI2, ADRA1A, TMEM38A, ZNF556, TRMT9B, B3GAT1, PROM1, ULBP2, TSPAN12, ZC4H2, WDR72, SHOX2, FOXP3, TBX1, MSLN, CA1, HES2, MAFB, TNFSF10
